Gene lists read by software from the paper's tables and supplementary files (Rummagene). Names were converted to human gene symbols, whatever the organism studied; row order is not kept.

Genes (7): DSE, CSMD1, FAM47E, COL10A1, PYDC2, DLK2, PPIA
Column: bb-2024-10221.nxml-Table_2-Gene; bb-2024-10221.nxml-Table_2-Ensembl_ID

Paper: PMC11293238
